Paper: PMC11310001
Gene lists read by software from the paper's tables and supplementary files (Rummagene). Names were converted to human gene symbols, whatever the organism studied; row order is not kept.

Column: Table2.XLSX-Sheet1-Unnamed_1
Genes (568): TXNDC12, BAG5, GABARAP, YWHAZ, PTGIS, RPL11, NFATC4, APPL1, GSK3A, SOD2, CLU, BTK, SCRT2, PLAUR, PPARD, CHEK2, PARP2, CDKN1A, IKBKE, BBC3, SEPTIN4, RIPK1, PPP2R1B, YWHAQ, GRINA, CD27, ZNF622, MCL1, TPD52L1, COA8, PPM1F, GSK3B, TRIAP1, DAPL1, MAPK7, CD28, MKNK2, SP100, DAPK3, HMOX1, CASP12, DEPTOR, EPHA2, DNAJA1, SRC, IL1A, ITGA6, DAB2IP, PPP3R1, CD44, WDR35, GPER1, BNIP3, SORT1, CASP8AP2, BOK, BMF, GHITM, GPX1, MOAP1, ITM2C, DDX5, AKT1, CD14, LRRK2, KDM1A, GNAI2, IL12A, CD38, PIAS4, CD5, INS, STK24, ARRB2, TMBIM1, EYA3, P2RX7, RPS6KB1, CXCL12, SERPINE1, CAV1, MSX1, PIK3R1, BECN1, BAK1, PMAIP1, HSPA1B, LGALS12, FAIM2, RACK1, CUL4A, RET, S100A9, MDM2, MAPK8IP1, BMP5, CIDEB, EYA4, BIK, HIC1, RRP8, TFDP2, GATA1, SNW1, TERT, STRADB, PERP, TAF9B, PRKN, FNIP2, DDIT4, TMEM14A, SERINC3, SIRT1, IL7, IFI27, TLR4, URI1, CASP2, CREB3, YWHAE, FASTK, AVP, TNFRSF10C, FYN, SFPQ, PINK1, PTTG1IP, YWHAG, PSME3, BLOC1S2, ZSWIM2, PDX1, BCL2, SMAD3, DAPK2, MAZ, IL2, CCAR2, NACC2, VNN1, RHOT1, MAEL, NBN, RPL26, SIVA1, SHH, ATP2A3, CX3CR1, BRCA2, DELE1, HIP1R, PRKDC, PIH1D1, COL2A1, FAS, CYLD, TP73, FHIT, DYRK2, ATP5IF1, CASP1, CDKN2D, GNAI3, STK11, CHCHD10, UBE2K, GZMB, NCK1, BCLAF1, NCK2, CUL3, ERN1, MLLT11, PSEN1, JAK2, RIPK3, NANOS3, BAD, IFI27L2, IFI16, TMEM109, PHIP, SELENOK, MAPK9, IL4, PDIA3, DEDD2, PELI3, STK4, ING2, BCL2L10, BDKRB2, HIF1A, ITPRIP, DIABLO, HNRNPK, FEM1B, GFRAL, TMEM161A, GDNF, MAP3K5, DCC, STX4, INHBB, SKIL, BDNF, BAG6, MAP2K5, ARMC10, YAP1, IFNB1, HIP1, NR4A2, PAWR, PPIA, RTKN2, HSPB1, HGF, PPP1R13B, RPS3, STYXL1, UBE4B, HMGB2, RBCK1, PRKCA, MFF, TICAM2, POU4F1, GATA4, ATP2A1, NDUFS3, CASP8, POLB, PRODH, SNAI1, DPF2, ADORA1, TNFRSF25, HIPK1, NHERF1, PTEN, EDA2R, SST, ICAM1, IL33, PLSCR3, SCN2A, AGTR2, NOG, TMEM117, P2RX4, IL19, NFE2L2, TFPT, NME5, TMEM102, TPT1, GSKIP, IL6R, CYP1B1, FZD9, STK25, FIGNL1, PRDX2, PPIF, PAK2, BCL2L11, TICAM1, SRPX, UMOD, ACVR1, OPA1, ACAA2, ZC3HC1, TP63, BMP4, EYA1, MPV17L, UACA, AATF, EYA2, FAM162A, NUPR1, BCL2A1, S100A8, PYCARD, MAPK8IP2, CTTN, XBP1, TCF7L2, CRIP1, ANXA6, CAAP1, CUL5, WNT4, STK3, GSTP1, TRIM32, KITLG, CD24, BAG3, BRSK2, TNFRSF1B, CREB3L1, AEN, SLC35F6, G0S2, EP300, BID, SFN, PML, IVNS1ABP, DAXX, CUL1, MYBBP1A, SENP1, IFNG, TMC8, HSPA1A, SHISA5, PDCD5, TGFB1, PDPK1, FGF10, SGMS1, HDAC1, CTSC, YWHAB, BCL10, NGFR, FBXW7, DAPK1, POU4F2, PDK2, RNF41, CTH, JUN, HTRA2, SNAI2, DAP, ARL6IP5, PTPRC, TRAF7, LTBR, DDX47, CSF2, BCL2L12, IFI6, SLC25A5, ITGAM, MARCHF7, SSTR3, FADD, TNFRSF10B, FAIM, MAGEA3, HIPK2, SFRP2, THBS1, CD70, CSNK2A2, PDK1, PTPN2, DDIT3, MLH1, ERP29, IGF1, DAP3, PRKRA, PSMD10, APAF1, BCL2L1, PPP1R15A, TNFRSF1A, CSNK2A1, TLR3, UNC5B, ATM, SYVN1, FGB, FASLG, SGPL1, DNAJC10, ERN2, KRT8, TGFBR1, ZNF385B, PHLDA3, CASP3, AGT, QARS1, AIFM1, JMY, MMP9, RNF183, BCAP31, SIAH2, PLAGL2, SOD1, FAF1, RPS7, DBH, CASP4, CRH, HRK, ATF4, SH3RF1, RHOT2, TM2D1, ZNF205, TMBIM6, PLEKHF1, MIF, MSH6, USP28, RELA, SIAH1, CD3E, INHBA, SGPP1, NGF, TIMM50, ATF3, P4HB, E2F2, FGFR3, TRIB3, ENO1, TRAP1, FIS1, NMT1, HTT, TFDP1, DEDD, IL1B, PIDD1, PARP1, HERPUD1, FGA, SFRP1, CCK, TGFB2, AR, VDAC2, PRKCD, BRCA1, CHAC1, USP47, PARK7, NOL3, GCLM, TNFSF10, FGFR1, TIMP3, NKX3-1, TNFSF12, NLE1, IL20RA, CASP10, CX3CL1, RB1CC1, MUL1, TAF9, PDCD6, ZMYND11, PPP1CA, BNIP3L, PCGF2, ERCC6, TRAF1, RNF34, NDUFA13, TP53BP2, TNFAIP3, FXN, GGCT, PEA15, BCL2L14, MSH2, LCK, RPS27L, CASP9, NOC2L, DDIAS, NONO, BMPR1B, PDCD10, NOS3, ITPR1, ZDHHC3, ACVR1B, FSTL1, ITGAV, PRELID1, PPP3CC, FGG, TRIM39, GSDME, DDX3X, TNF, DIDO1, LY96, TYROBP, BCL2L2, CASP5, ZNF385A, INCA1, BIRC6, ELL3, RFFL, TNFRSF12A, RNF186, FBH1, UBB, ARHGEF2, MNT, ERBB3, CDIP1, WWOX, CUL2, PTPMT1, KRT18, RAF1, MADD, TRADD, TP53, ERO1A, CFLAR, BAX, NOX1, UBQLN1, LGALS3, ACKR3, PAK5, CTNNA1, ING5, RB1, CRADD, CD74, CEBPB, EPO, HYOU1, MUC1, SELENOS, PTPN1, YWHAH, IFI27L1, HRAS, YBX3, TNFRSF10A, E2F1, MELK, HINT1, TOPORS, MAPK8, PF4, DNM1L, BCL3, ASAH2, PTH, ABL1, HYAL2, CIB1, RTL10, EIF2AK3, TRAF2, SCG2

Column: Table2.XLSX-Sheet1-Unnamed_2
Genes (51): NLRP6, AIM2, HMGB1, CASP8, CASP1, CASP5, TNF, CHMP4C, TIRAP, PYCARD, GPX4, CASP4, IL6, IL1B, BAX, GSDMA, IL18, GSDMC, PJVK, TP63, CHMP2A, IRF2, CHMP4B, NLRP7, CYCS, CHMP3, ELANE, IL1A, PLCG1, NOD2, GSDME, CHMP7, CHMP4A, NOD1, NLRP3, CASP9, GSDMB, GZMB, BAK1, NLRP1, CHMP6, NLRC4, CASP3, CASP6, TP53, NLRP2, PRKACA, IRF1, SCAF11, CHMP2B, GSDMD

Column: Table2.XLSX-Sheet1-Unnamed_3
Genes (87): AKR1C2, CYBB, KEAP1, MAP1LC3C, SLC40A1, FTL, ACSL1, PEBP1, STEAP3, AIFM2, FTMT, HSBP1, CBS, NQO1, AKR1C3, ACSL4, ACSL3, TFRC, ALOX12, CHAC1, OTUB1, HMGCR, ACSL5, DPP4, GCLM, CRYAB, MAP1LC3B, ACACA, FADS2, PCBP1, SLC3A2, GCLC, PCBP2, TP53, CISD1, BACH1, PROM2, ABCC1, GPX4, ALOX15, SLC39A14, SLC39A8, PHKG2, FANCD2, EMC2, ALOX5, CARS1, NOX1, SAT2, AKR1C1, ATG7, SLC1A5, ATP5MC3, SAT1, SQLE, MAP1LC3A, ACSL6, LPCAT3, VDAC3, NCOA4, CS, HMOX1, ACO1, TF, FDFT1, IREB2, NFS1, PGD, FTH1, CP, ACSF2, VDAC2, ZEB1, PTGS2, GSS, SLC11A2, GOT1, RPL8, NFE2L2, PRNP, G6PD, ATG5, HSPB1, MT1G, GLS2, SLC7A11, CD44

Column: Table2.XLSX-Sheet1-Unnamed_4
Genes (365): MET, MTCL1, KLHL22, TRIM22, SNCA, RAB3GAP1, IFNG, KAT5, VPS35, ATP6V0B, ATP6V0D2, WASHC1, LAMTOR4, FEZ2, TRIM65, HERC1, HSPB1, SUPT5H, HGF, ATP6V0D1, ATP6V0A2, DHRSX, DAPL1, MTCL3, PRKAA2, LEPR, PIK3R2, MLST8, LZTS1, EXOC7, LRSAM1, TSC1, RMC1, DNM1L, FBXW7, EXOC1, ROCK1, STAT3, LAMP1, FZD5, TMEM150A, STUB1, MTMR9, EEF1A2, USP36, RASIP1, RETREG1, MAPK3, MAP1LC3B, HSP90AA1, CDK5R1, TRIM21, CDK5, RPTOR, BNIP3, FYCO1, RIPK2, PRKD1, STK11, GBA1, WDR24, IFI16, NUPR1, CHMP4A, NOD2, PRKAB2, ERN1, GNAI3, PHF23, HMGB1, PRKACA, USP10, IL4, GPR137, ATP6V0E1, SPTLC2, MTMR3, MTDH, SREBF1, WDFY3, TP53, TRIM14, RRAGB, SIRT1, ABL2, MAP1LC3C, PRKAB1, MAPK8, TAB3, FOXO1, WDR41, BAG3, ZC3H12A, TMEM59, BECN1, NPRL2, ATG101, DDIT3, CSNK2A2, ATM, HTR2B, ATP6V1H, ATG5, LACRT, SNX32, PIP4K2B, EIF2AK4, ULK1, UFC1, DRAM1, TP53INP2, TIGAR, MAP1LC3A, GSK3B, DDRGK1, UBQLN1, UCHL1, TOMM7, GPSM1, PLEKHF1, SIRT2, TRIM38, MTOR, OPTN, MAPT, LAMP3, CDC37, CISD2, TRIM8, TP53INP1, EPM2A, BMF, PIP4K2C, LAMTOR5, MT3, EIF4G1, QSOX1, DAP, NCOA4, GOLGA2, BCL2L11, TRIM68, HUWE1, LAMTOR3, ATF6, ABL1, RAB39B, SYNPO2, NPC1, VPS13D, PIK3C3, KDM4A, LEP, MCL1, CLN3, RAB3GAP2, PSAP, HIF1A, ATG13, WAC, RETREG3, FTH1, SNX5, UBA5, EEF1A1, GSK3A, FBXO7, FOXO3, CHMP4B, RAB8A, ORMDL3, CTSA, EIF4G2, PRKAG1, LGALS8, KIF25, CASP3, RNF41, DRAM2, TRIM6, ATP6V1C2, KAT8, KEAP1, RNF5, STING1, LARP1, CAPN1, PRKAG2, ATP6V1G1, GATA4, RHEB, UVRAG, SCFD1, VPS26A, TICAM1, WDR6, TBK1, ACER2, IKBKG, ATG2A, UBQLN4, SESN3, ITPR1, PIM2, ATG2B, TRIM34, CTTN, MAPK15, DAPK1, CAPNS1, HMOX1, BNIP3L, SESN2, OSBPL7, TFEB, PAFAH1B2, DEPP1, EXOC8, PARK7, GFAP, TREM2, VDAC1, IRGM, MTMR8, SREBF2, SVIP, FOXK1, WDR81, FBXL2, TEX264, IL10, CAMKK2, NEDD4, TRIB3, BAD, MFN2, ERCC4, HSPB8, MID2, EXOC4, SH3BP4, BCL2, RRAGA, RNF152, SNRNP70, VPS13C, KLHL3, TAB2, ATG7, TBC1D14, SCOC, UBQLN2, FLCN, TRIM27, PJVK, TPCN2, TRIML2, DAPK3, ATP6V1G2, UFM1, NLRP6, EP300, HTRA2, ATP6V0E2, ATP13A2, STBD1, ELAPOR1, UFL1, SPTLC1, GAPDH, DAPK2, ZMPSTE24, FEZ1, RUBCN, GPR137B, PLK3, PIK3C2A, AKT1, MFSD8, MTM1, RB1CC1, TMEM39B, CLU, LRRK2, VPS26B, ZKSCAN3, SMCR8, PINK1, TSC2, CPTP, PLK2, ATG14, CASP1, TRIM13, SESN1, PRKN, HSPA8, FOXK2, NOD1, ATP6V0C, TRIM5, MAP3K7, USP13, ADRB2, CLEC16A, TMEM39A, DCN, POLDIP2, PYCARD, PHB2, RALB, KDR, MTCL2, PRKAG3, ATP6V1D, RUFY4, AMBRA1, LAMTOR2, ATP6V1E2, ATP6V1A, IL10RA, PIK3CA, USP30, MEFV, PIP4K2A, AUP1, PIK3CB, ATP6V1E1, WIPI2, SH3GLB1, RRAGD, HAX1, HTT, SEC22B, RRAGC, TPCN1, SMG1, C9orf72, PRKAA1, SQSTM1, CALCOCO2, USP33, LAMTOR1, ATP6V1B2, SLC38A9, TSPO, SNX6, DEPDC5, TBC1D25, ATP6V0A1, TLK2, TRIML1, FTL, NRBP2, HDAC6, LAMP2, ATP6V1B1, MTMR4, PTPN22, ADRA1A, RAB7A, BOK, TMEM150C, TMEM150B, ATP6V1C1

Column: Table2.XLSX-Sheet1-Unnamed_5
Genes (94): RIPK1, XIAP, TRADD, FADD, CAPN1, VDAC2, VDAC3, PYCARD, CHMP7, HSP90AA1, CHMP4A, IFNAR2, IFNG, PGAM5, RBCK1, CAPN2, JAK2, CYBB, EIF2AK2, SPATA2, IFNGR1, ALOX15, SMPD1, FAS, CFLAR, STAT1, TNFRSF10B, STAT4, TNFRSF1A, NLRP3, TNFRSF10A, IFNGR2, DNM1L, TRAF2, IFNAR1, ZBP1, TNF, STAT2, IL1B, SHARPIN, BIRC3, FTH1, CAMK2B, BCL2, AIFM1, RNF31, IFNB1, TICAM1, CHMP2A, GLUD1, SQSTM1, BID, BAX, HMGB1, CHMP4B, TRAF5, JAK1, PPIA, STAT3, TLR4, IRF9, FTL, PARP1, CHMP6, MAPK8, RIPK3, TNFAIP3, CYLD, TLR3, IL33, MLKL, TRPM7, TYK2, CASP1, CHMP1A, JAK3, CHMP4C, CHMP2B, STAT5B, VPS4A, PPID, STAT6, PLA2G4A, FASLG, CHMP5, IL1A, CASP8, GLUD2, FAF1, BIRC2, STAT5A, TNFSF10, USP21, VDAC1

Column: Table2.XLSX-Sheet1-Unnamed_6
Genes (19): MTF1, ATP7A, PDHB, DLD, NFE2L2, GLS, LIAS, ATP7B, SLC31A1, PDHA1, LIPT1, DLAT, NLRP3, CDKN2A, DBT, DLST, GCSH, LIPT2, FDX1

Column: Table2.XLSX-Sheet1-Unnamed_7
Genes (6): MIF, AIFM1, ADPRS, OGG1, HSPA1A, RNF146

Column: Table2.XLSX-Sheet1-Unnamed_8
Genes (12): RUBCN, UVRAG, BECN1, CDH1, CYBB, RHOA, CTNNA1, ATG5, ATG7, CDC42, MYH14, RNF146

Column: Table2.XLSX-Sheet1-Unnamed_9
Genes (7): CAMP, MMP1, MPO, ELANE, SLC8A1, MIA, PADI4

Column: Table2.XLSX-Sheet1-Unnamed_10
Genes (219): GAB2, CLTB, ATP6V0C, ACP5, KIF1B, GM2A, GALC, MILR1, SNAP23, GGA2, HGS, ATP6V0B, MAP6, AP3M2, LAPTM4A, PPT2, CLTCL1, CLN5, S100A13, ACP2, AP4S1, GLB1, ADGRE2, ATP6AP1, FOXF1, CTSW, FER, CLTC, CTSZ, CTNS, VPS33A, SYK, PSAP, CLTA, MANBA, MAN2B1, BORCS6, PIK3CG, NAGA, GGA3, KIT, IDUA, PLA2G15, AP3B2, LYN, NEU1, CLU, DNASE2, SPHK2, MYH9, DEF8, NDEL1, AP3S1, SMPD1, CTSE, PSAPL1, NR4A3, LGMN, CBL, PIK3CD, CTSA, SQSTM1, ATP10B, SLC11A1, RAB7A, MFSD8, TMEM106B, RAC2, CTSS, VAMP7, AP4M1, CTSL, ABCA2, CTSF, IGF2R, DNASE2B, CD164, PTGDS, PPT1, HMOX1, CD63, NCOA4, PIK3C3, HYAL1, SNX16, HGSNAT, STXBP1, HEXA, FES, ARL8B, AGA, LAPTM5, NPC1, GNPTAB, ENTPD4, ATP6V0A2, NPC2, PTGDR, CPLX2, ZFYVE16, CLN3, PDPK1, ARSA, CTSO, SGSH, VAMP8, AP1S1, SNX4, LAT2, ARF1, TPP1, SUMF1, RAB34, PIP4K2A, TSLIG3A, CHGA, IL13RA2, ARSG, FLCN, CLNK, GAA, CD68, ARSB, NAGPA, CTSV, AP1M1, PLA2G3, MCOLN1, VPS4A, SYTL4, HSPA8, GATA2, IL4R, SNAPIN, BTK, AP1B1, AP3S2, NAPSA, FERRY3, VPS33B, ATP13A2, AP3B1, LAPTM4B, GGA1, BLK, AP1M2, BORCS5, BLOC1S2, ATP6V0D1, CTSK, GNS, PLEKHM1, GBA1, TFEB, SCARB2, PIP4P1, CTSG, LAMP2, TCIRG1, CTSB, AP3M1, NEDD4, CD300A, LAMTOR1, IL13, MRGPRX2, SLC11A2, AP1S3, LAMP1, STXBP2, LGALS9, HPS6, GALNS, SORT1, SORL1, IDS, CD84, HDAC6, AP4E1, KXD1, PLEKHM2, FUCA1, GLA, GUSB, ATP6V0A1, NAGLU, ATP6V0A4, AP1G1, AP1S2, GNPTG, ABCB9, HEXB, CTSD, MAP1LC3A, BLOC1S1, PIP4K2B, ATP6V1H, GCC2, AP4B1, RAB3A, CTSC, LAT, CTSH, RUBCNL, MT3, FGR, LAMP3, ATP6V0D2, LIPA, AP3D1, SPAG9, M6PR, ASAH1, SLC17A5, FTL, FTH1, IL4, UNC13D, LRRK2

Column: Table2.XLSX-Sheet1-Unnamed_11
Genes (6): IKBKB, CHUK, NFKB1, RELA, IKBKG, CA9

Column: Table2.XLSX-Sheet1-Unnamed_13
Genes (23): ELANE, MMP9, CXCL8, HMGB1, CTSG, PRKCZ, CSF3, MYD88, CDK6, NOX1, NOX3, AGER, MPO, PLA2G7, CXCL1, GSDMD, PADI4, NOX4, TGFB1, PRKCB, PRKCA, PRTN3, TLR2

Column: Table2.XLSX-Sheet1-Unnamed_14
Genes (34): TNF, CD4, NLRP3, PIK3CA, CD8B, HMGB1, LY96, CXCR3, IFNG, NT5E, IFNA1, IL10, CALR, IFNB1, PRF1, EIF2AK3, BAX, ATG5, FOXP3, CASP8, CD8A, IL17A, P2RX7, HSP90AA1, IFNGR1, CASP1, IL6, IL1R1, IL17RA, PDIA3, IL1B, ENTPD1, TLR4, MYD88

Column: Table2.XLSX-Sheet1-Unnamed_15
Genes (321): SIK2, PIN1, SP1, HRC, CASP10, CFLAR, TWIST1, ERBB2, KRAS, ZNF32, TGFB1, BAD, LAMB3, CTTN, PTK6, ANXA5, PDGFB, PDGFRB, CEACAM6, NAT1, CBL, SIRT3, PARP1, PRKACA, BCL2L15, SPINK1, YWHAZ, NOTCH1, PAK3, ZEB2, RAF1, PLAUR, YAP1, OLFM3, PIK3R2, ITGB3, CDKN1A, CCN6, BAG1, AKT1, GRHL2, SLC2A1, CDH1, CCDC178, BCAR1, RELA, ADCY10, RHOB, CEBPB, CLU, CEACAM1, ANKRD13C, LMO3, TPM1, HIF1A, CASP6, CCN2, CALR, RIPK1, BCL2L1, VPS37A, PTK2B, ILK, E2F1, PRKCQ, RHOG, STK11, RAD9A, KDR, ITGB4, ELK1, ABHD2, AKT2, HMCN1, MAPK1, SNAI2, SIK1, GLO1, MNX1, EDIL3, PIK3CG, PIK3R1, THBS1, TNFSF10, ITGAV, SIRT1, KL, CEACAM3, FASN, FASLG, MYBBP1A, MYC, PBK, TUBB3, CXCR4, BAX, CAV1, MAP2K1, ITGA3, SIRPA, HAVCR2, MAPK3, CD151, EIF2AK3, TNFRSF1A, PIK3R3, AR, PAK2, EZH2, CDH3, EGF, IGF1, ITGA4, ITGA6, ITGA8, CDCP1, TLE5, EEF1A1, HSP90B1, EPHB6, CD24, LGALS1, NTRK2, PLAU, PTGS2, CSNK2A1, RANBP9, ETV4, CYCS, SESN2, MUC1, MCL1, LTF, TCF7L2, ROCK1, CSPG4, LTB4R2, VTN, BRCA2, TLR3, SESN3, PLG, PTPN11, HMGA1, MMP11, COL4A2, CDH2, PTRH2, CXCL12, DAP3, PPARG, EPHA2, MGAT5, CDKN2A, CCN1, BRMS1, COL13A1, ABHD4, PAK1, LAMA3, TRIM31, IQGAP1, BID, CPEB2, GLUD1, PPP2R2D, ITPRIP, FADD, HTRA1, PLK1, KLF12, TLE1, SEMA7A, SATB1, ITGA5, SRC, PTK2, SDCBP, BMF, CTNND1, INHBB, SFN, FGF2, SERPINA1, NOTCH3, EDA2R, LPAR1, ABL1, BIRC5, TSG101, MTOR, SESN1, IL17A, MMP2, TNFRSF12A, CLDN1, MMP13, CDKN3, FAS, ITGB1, ITGA2, CEACAM5, CASP3, CASP8, MTDH, CDK11A, BMP6, NOX4, HGF, TLN1, BAK1, BDNF, CXCL8, RAC1, SMAD4, PAK4, PRKCI, NTF3, GLI2, CTNNB1, LATS1, CCAR2, LRP1, CASP9, DAPK2, BRAF, LGALS3, PRKCA, ELANE, LAMC2, VEGFA, MMP9, FN1, PLAT, BNIP3, PDK4, HMOX1, TNFRSF10B, MDM2, CEMIP, APOBEC3G, HRAS, PRP4K, NQO1, DAPK1, PTHLH, IGF1R, PPP1R13B, NFE2L2, SPIB, MAVS, AKT3, CRYAB, SHC1, ANGPTL2, ANGPTL4, EGFR, RBL2, SKP2, MYH9, GDF2, MSLN, TRAF2, CCR7, TP53, TIMP1, CD63, MET, CD36, PTPN1, MEGF11, BCL2L11, ZBTB7A, BST2, ZNF304, CDK11B, NTRK1, MAPK11, RPS6KB1, AFP, RHOA, RB1, IFI27, PPP2R2A, UBE2C, MTA1, ARHGEF7, STAT3, ZEB1, MAPK8, BSG, BCL2, ATF4, S100A4, PIK3CB, BNIP3L, PPP2R5A, PRDX4, CDKN1B, PYCARD, XIAP, HK2, EEF2K, CD44, CHEK2, PIK3CA, DOCK1, PPP2R1A, CPT1A, NRAS, IL6, MYO5A, SOD2, CCND1, PPP2CA, IL1RAP, PDCD4, BIRC3, PTEN, KDM3A, PHLDA2

Column: Table2.XLSX-Sheet1-Unnamed_16
Genes (65): LCK, PLPP2, ERN1, CDKN3, CASP7, MAPK14, TNK2, PDCD6IP, ADGRG1, TP53, UBE2U, NFKB1, SSTR3, CSF1, MKNK2, PPP3CA, CFD, UQCRC1, MAPK1, RYR2, G6PC2, CAMK2B, GPR15, CASP3, PRAG1, XBP1, USP10, DSTYK, HSPA5, ATF6, NT5C, PDCD5, PRKAG3, CDK4, AKT1, INSRR, IGF1R, CTDSP2, RGR, MCU, MAPK8, CASP9, PHB1, GPR153, DDIT3, RYR1, RNF181, TAAR5, MYLK, CCR4, PI4KB, HACD2, CASP4, EIF2S1, SSTR5, TAAR9, ITPR3, PRKACG, HSPB8, MARK4, PEBP1, ATP23, LPAR1, MAP2K2, TNFRSF19

Column: Table2.XLSX-Sheet1-Unnamed_17
Genes (7): MTOR, RAC1, CSNK2A1, PFKFB3, ARF6, GIT1, MET

Column: Table2.XLSX-Sheet1-Unnamed_18
Genes (23): AR, FOXO1, TNFSF10, TP53, MAP1LC3A, PTK2, MTOR, RHOA, CXCL8, CTTN, MCOLN1, ROCK1, GZMB, LPAR2, AURKA, KIF2C, PIKFYVE, DIAPH1, PCK2, EZR, MTUS2, CTNNA1, MRTFA
